Paper: PMC10879544
Source: Rummagene, which extracts columns of genes from supplementary tables. Genes are given as human symbols even where the study used another organism, and not in the table's order.

Column: 41467_2024_45817_MOESM6_ESM.xlsx-Sheet_1-Gene_names
Genes (74): ALG12, ATP1A1, ATP1A2, ATP1A3, ATP5F1A, CAT, CCDC178, CDK13, COG1, COL1A1, COPB1, COPB2, CPSF2, CUL1, DDX1, DDX21, DDX50, DHX15, DNM2, DSG1, EEF2, EPB41L5, ESYT2, EWSR1, EXOC4, H1-2, HELLS, HSP90AA1, HSP90B1, HSPA8, HSPD1, IMMT, IMPDH2, KIF20A, KPNB1, LNX2, MAGED1, MBP, MCM6, MMS19, MPHOSPH9, MTHFD1L, NEFH, NEFL, NEFM, NFAT5, NKRF, NOLC1, OS9, PLOD2, PLP1, PRPF40A, PSMD2, PTK2B, PYGL, RAG2, RBM25, SEL1L, SERPINB12, SFSWAP, SIX4, SLC1A2, SPICE1, SRRM2, TBL3, TMEM8B, TRIM28, TUBB2A, TUBB4A, UFL1, XPOT, YWHAZ, ZBTB33, ZC3HAV1

Column: 41467_2024_45817_MOESM9_ESM.xlsx-Supp_Fig1-Supp_Fig_3E_LFC_in_original_CRISPRi_screen_-i_e_x-axis-_is_found_in_Supp_Table_1
Genes (29): ACTL6A, ADNP, AHR, ARHGEF6, AWAT2, BARHL2, BCAR1, CPXCR1, CREB1, CTRL, DMAP1, EP300, EP400, FXYD5, KRT13, LUC7L3, MRC2, PCSK1, SEL1L, TATDN1, TFAP4, TMEM154, TRAM2, TSHR, VIPR1, VPS50, WRN, ZNF148, ZNF813
